Paper: PMC1557811 (part 2 of 7)
Source: Rummagene, which extracts columns of genes from supplementary tables. Genes are given as human symbols even where the study used another organism, and not in the table's order.

Column: nar_gkl529_gkl529_Supplementary_Table_1.xls-Chrom19_G4-HGNC
Caption: [Supplementary Material]
Genes (810): FXYD5 KLK11 GEMIN7 LILRA1 PGLS CADM4 FPR3 ANKRD27 ANO8 TIMM44 GRIN2D LRP3 ZNF613 RAB8A CEACAM4 KIR2DS1 TIMM13 RAD23A MCOLN1 ZNF584 ZNF554 CILP2 ADGRL1 HACL2 LAIR1 HAMP ZNF45 MEF2B MYADM PPAN ZNF71 MAP4K1 AMH ZNF324 DYRK1B CD70 ZNF611 UBE2M IRGQ ZNRF4 CAPNS1 MYH14 LENG9 PPFIA3 CERS4 ITPKC PRMT1 ZNF580 CEACAM5 SF3A2 ZNF557 GARRE1 APC2 OR7A5 RCN3 ZNF274 ZNF581 SMARCA4 TYROBP ATP4A WDR18 GPR4 TNFSF9 PLIN3 CEACAM1 NOP53 MAP3K10 ETV2 AURKC GADD45GIP1 QTRT1 CAPS CYP4F2 PSG5 EBI3 COMP POLRMT CD79A RFX1 IRF2BP1 ZNF132 BCL3 NFIC ZNF552 IFI30 DHPS ICAM5 NOTCH3 LGALS7 RPS19 CRB3 DHDH MYO9B ZNF544 FAM32A CEBPG ACTN4 SPMAP2 CCL25 FKRP ZNF491 RNF126 MEX3D FFAR3 NUP62 NCLN FPR1 OR10H2 DAPK3 PSPN GRAMD1A CARM1 ZNF563 ZFP28 NLRP8 KCNJ14 ZNF460 RPS5 USF2 FSD1 CALR3 NCAN ACP5 ZNF614 MAG SUPT5H TGFB1 TBCB LDLR ALDH16A1 ZNF443 HPN SULT2B1 HAS1 ZNF582 DAZAP1 FBXO27 ANGPTL6 KMT5C ADGRE2 SYT5 FCER2 ZNF93 ZNF101 ZNF100 SPTBN4 HCST EPHX3 OR7G2 CD22 FCHO1 ZNF575 CARD8 ZNF296 KDM4B SIGLEC7 DDX49 LIPE EEF2 DNM2 GNA11 SARS2 ASF1B COLGALT1 TYK2 ZNF583 BICRA CYP4F12 NLRP2 EML2 CD209 ZNF177 TULP2 ZNF224 GNA15 ZNF541 NACC1 STX10 PTPRH SLC6A16 PEG3 LRG1 CEACAM7 ZNF345 CYP2A13 PPP2R1A CNOT3 ELANE ZNF529 AKT2 NOVA2 NLRP13 DDX39A FEM1A SAFB LGALS13 DBP EIF3G PSMC4 BEST2 TMEM38A MED29 RAB3D NAPA IRF3 BLVRB KLK5 GRIK5 RPL18 ZNF223 PLEKHA4 PRKCSH MAN2B1 UQCR11 S1PR5 PAFAH1B3 SIX5 CD320 LRRC25 RDH8 PSG1 NLRP5 KANK2 ZNF558 CHAF1A SGTA MATK ZNF562 ZNF555 ADAMTSL5 SAFB2 ATP1A3 GIPR PCSK4 LRFN3 ZNF135 TBC1D17 OR2Z1 FUT5 NRTN CELF5 RPS16 TLE6 LYL1 MRPL54 OR7G3 PEPD AXL KLK3 KDELR1 SPINT2 CLPP XRCC1 ZNF530 ZNF426 ZNF155 HIF3A SPHK2 P2RY11 EXOSC5 UQCRFS1 S1PR4 ZNF626 PTOV1 PIN1 GNG7 CLC PSG9 KLK6 MZF1 BCL2L12 ADAMTS10 NDUFA11 TOMM40 ZNF146 CALM1 CYP2A6 CASP14 SULT2A1 ZNF480 ERCC2 ZNF536 ZNF43 NAPSA CYP2S1 KLK13 ZNF8 SUGP2 ZNF471 KLK2 ZNF91 DNAJB1 RPS9 SLC35E1 MYBPC2 HNRNPM EIF3K ZNF350 NTF4 RYR1 SH3GL1 ZNF154 ZNF497 GRIN3B ZNF222 LENG8 EPOR DLL3 MBOAT7 CNFN JUND LSM4 HIPK4 TCF3 OR7C2 ICAM1 FOXA3 KCNA7 HCN2 PRRG2 ZNF579 IQCN ZNF599 GMFG ZNF576 PPP1R12C AKAP8L TNNT1 EHD2 NDUFA3 NLRP9 ZNF551 PIAS4 PSG11 USP29 ZNF329 STXBP2 FBL ZNF490 TIMM50 GSK3A VN1R1 MEGF8 ZNF441 ZNF180 CYP2F1 ZNF524 ZNF175 KLK8 SLC39A3 ZNF549 LAIR2 PLEKHJ1 DNASE2 ZNF264 REXO1 ERF JAK3 BAX TRIP10 ISOC2 GPR42 APLP1 LILRB5 ATG4D DNMT1 VRK3 FSTL3 EPS15L1 FPR2 OR10H5 TRAPPC2 NKG7 NPAS1 KLK1 AP1M2 AKAP8 MYO1F RASIP1 KLK7 RABAC1 SERTAD3 ELSPBP1 SLC7A10 CYP4F8 PTGIR ACER1 ZNF493 UPF1 GNG8 RPL18A KLK15 PHLDB3 CCNE1 PTPRS ARMC6 NLRP11 SELENOW NDUFS7 EVI5L NMRK2 ZNF565 IFNL3 TLE5 ZNF433 CALR CACNG8 ZNF85 RETN ARRDC2 CNN1 NDUFA7 PDCD5 UPK1A ZNF225 CYTH2 RUVBL2 MRPL34 AP2A1 ECH1 ILF3 SSBP4 ZNF304 SIGLEC10 PSG4 RAB11B FGF21 CD37 BTBD2 CDC37 COQ8B OR10H3 CCDC8 OR7G1 SLC8A2 ZNF430 ZNF347 HNRNPL KEAP1 GAMT ZNF234 PALM U2AF1L4 KCNK6 MED16 DIRAS1 KLF1 PLEKHF1 APOC1 ZNF567 ABCA7 QPCTL ZNF227 PCP2 MOB3A PBX4 OR7C1 CCDC9 ABHD8 NR2F6 PGLYRP1 ZNF418 ZNF569 KCNN4 GP6 RLN3 EPS8L1 CRX SUGP1 FFAR1 PGPEP1 MAP1S TTYH1 ARHGAP35 ZNF607 DPF1 ZNF30 CRLF1 U2AF2 ALKBH7 CD33 OAZ1 ARID3A RPL36 ETFB SNRPE SIGLEC9 MIDN AP3D1 ZNF358 PNKP TECR SERTAD1 OR7E24 SNRPA ZNF439 IFNL1 UHRF1 SPIB KCNN1 UBA52 ZNF564 PSG3 TNNI3 TMC4 KISS1R TEAD2 MRPS12 HSD17B14 F2RL3 ZNF559 ZNF540 MKNK2 SIGLEC6 PPP1R14A CLEC4G DMWD PSMD8 XAB2 CNN2 GPR32 OR7A17 ZNF578 TM6SF2 ZNF627 LIN7B RAB3A GTF2F1 HNRNPUL1 NDUFB7 KLK10 APOC4 EFNA2 LGALS4 ATF5 ZNF432 ZNF83 TMED1 ZNF235 PRX KCNC3 SLC1A6 ZNF415 ZNF526 SHD PPP6R1 RRAS KIR2DL1 NUMBL GRWD1 GPX4 THAP8 MRPL4 CDKN2D MAST1 HSH2D CEACAM6 FBXO17 ADGRE1 TPM4 PRKACA APBA3 CACNG6 CYP2B6 LTBP4 PSG8 EGLN2 ACP4 PVR BSG ZNF653 ELAVL3 ZNF317 AZU1 SYMPK ZNF383 LGI4 USHBP1 CHERP CKM IL27RA MLLT1 GCDH PRDX2 SLC27A5 IL11 BLOC1S3 SPC24 TJP3 JUNB TEX101 RELB RPS11 FUT1 TRPM4 SPACA4 CPT1C GPATCH1 APOE ZNF507 FKBP8 ZNF417 MBD3L1 KIR3DL2 LONP1 THOP1 SLC5A5 PLPP2 OR4F17 KCTD15 EMP3 FFAR2 ZNF600 ELAVL1 DEDD2 BBC3 CGB2 ZNF285 IRGC TNFSF14 VN1R4 PAK4 OR10H1 COX7A1 SHKBP1 SNRPD2 LPAR2 LIG1 ZNF77 STRN4 ZNF442 FOSB ZNF44 FXYD7 CLEC11A CABP5 LENG1 IER2 RTN2 BCAT2 CDC34 HRC ZNF266 OR7D4 BRD4 KIRREL2 PIP5K1C ZNF556 RNASEH2A TLE2 OLFM2 POP4 ZNF473 PLEKHG2 NKPD1 PTBP1 ZSCAN1 RANBP3 C5AR1 DOCK6 B3GNT8 SYNGR4 GMIP CFD CACNG7 RPS15 GTPBP3 PIK3R2 S1PR2 ZNF561 VN1R2 LMNB2 MIA SYT3 PRTN3 GPI NCR1 NUCB1 SCN1B ZSCAN5A FCAR ADGRE3 GYS1 ATP5F1D MBD3 PRPF31 UBL5 ZNF226 C5AR2 KLF2 IL12RB1 NOSIP CYP2A7 SLC1A5 RHPN2 UBE2S RPL13A AP2S1 GZMM RFX2 ZNF333 ERCC1 LGALS14 CBLC CDC42EP5 ZNF610 ZSWIM4 ZNF543 FXYD1 FBXW9 OR1M1 NLRP4 SLC17A7 ZNF254 VASP PSG2 LHB ZFP82 PPP5C SNAPC2 NXNL1 ZNF382 ICAM4 ZNF211 SLC27A1 FLT3LG ICAM3 PPP1R15A ELL ZNF416 ZFP36 ZNF615 A1BG GDF15 FTL NFKBIB FARSA FBXL12 CYP4F11 SIGLEC11 BCAM ZNF566 CIRBP HSPB6 FCGRT PKN1 TRIM28 SH2D3A TINCR ZNF546 ZBTB45 CRTC1 NR1H2 BST2 RPL28 ZNF20 ZNF14 ZNF419 CEACAM8 RFXANK C3 ZNF571 PRKD2 ETHE1 PLAUR PLA2G4C ZNF570 ZNF586 RASGRP4 MED26 AP1M1 NLRP12 COPE KLK14 FGF22 FCGBP KLF16 ZNF431 BCKDHA POLR2I SBNO2 ZNF256 B3GNT3 PEX11G MAP2K2 DKKL1 RSPH6A PTGER1 OR10H4 TMPRSS9 KLK12 ZNF560 ZNF440 VAV1 PRKCG ZNF568 COX6B1 SNRNP70 ZNF577 SLC7A9 POLR2E TBXA2R CIB3 ANGPTL4 OPA3 ZNF587 ZIM3 CIC CA11 SEMA6B

Column: nar_gkl529_gkl529_Supplementary_Table_1.xls-Chrom18_G4-Ensembl_ID
Caption: [Supplementary Material]
Genes (213): SS18 SEH1L PIGN HAUS1 DYM RNF125 CDH7 DSC3 KIAA1328 CDH19 CETN1 ACAA2 TMX3 TTR WDR7 TPGS2 DLGAP1 SERPINB13 KCTD1 IMPA2 SLC35D4 HRH4 PTGR3 LPIN2 ZNF532 CNDP1 MIMS1 ADNP2 IMPACT RNF152 SEC11C MC4R CD226 ZBTB14 ADCYAP1 MYL12A ARHGAP28 ZNF396 GATA6 CEP192 SLC66A2 TSHZ1 NEDD4L MBD1 MBD2 MEP1B ST8SIA5 MAPRE2 POLI PIK3C3 TXNDC2 DSC1 SETBP1 RNF138 NPC1 ARK2N PARD6G CCBE1 DYNAP TCF4 DSG1 KCNG2 MIB1 RPRD1A TGIF1 ELP2 INO80C NAPG OSBPL1A ZNF24 ELAC1 SMAD2 SERPINB12 AFG3L2 PTPRM GRP ARK2C RMC1 SMAD4 RALBP1 SERPINB8 SYT4 DSEL L3MBTL4 EPB41L3 APCDD1 MPPE1 CIDEA BCL2 NFATC1 ATP8B1 FBXO15 DSG3 RTTN RIT2 B4GALT6 TYMS METTL4 CPLX4 COLEC12 LAMA1 SMAD7 TNFRSF11A MYL12B MRO ANKRD12 PIEZO2 CELF4 ROCK1 CCDC68 DSG4 SNRPD1 ATP5F1A NETO1 LAMA3 CCDC102B TXNL4A CFAP53 MC5R SERPINB7 EMILIN2 ZNF521 KDSR STARD6 CDH20 MOCOS SLC14A2 CHST9 CABYR RAX ESCO1 SERPINB2 RAB31 TWSG1 HDHD2 THOC1 CEP76 MC2R NDUFV2 CTDP1 RIOK3 SERPINB3 PSMG2 EPG5 GALR1 DSG2 CTIF KATNAL2 RNMT PIAS2 SLC39A6 ST8SIA3 YES1 ABHD3 TTC39C GNAL VPS4B ME2 USP14 GAREM1 ZNF397 SKA1 LDLRAD4 MTCL1 CCDC178 DSC2 TRAPPC8 CXXC1 RELCH CDH2 LOXHD1 SLC14A1 MALT1 SOCS6 ATP9B NDC80 PRELID3A RAB27B PMAIP1 TXNL1 MEX3C GREB1L C18orf21 CBLN2 C18orf54 IER3IP1 MBP RBBP8 LMAN1 FECH ZNF519 CLUL1 NARS1 TIMM21 ENOSF1 RBFA ALPK2 ZNF236 PPP4R1 ONECUT2 PHLPP1 PTPN2 DCC PSTPIP2 LIPG CNDP2 DTNA AQP4 PSMA8 KLHL14 TUBB6 GALNT1 VAPA

Column: nar_gkl529_gkl529_Supplementary_Table_1.xls-Chrom18_G4-HGNC
Caption: [Supplementary Material]
Genes (168): CXXC1 TRAPPC8 CTDP1 SEH1L PTPRM ZNF519 RNMT TSHZ1 KCNG2 ZNF396 COLEC12 SYT4 CETN1 KCTD1 KATNAL2 SLC66A2 ARHGAP28 HRH4 DSG3 ZNF532 SETBP1 DSG4 MEP1B MTCL1 SERPINB8 TUBB6 SLC39A6 ME2 CLUL1 SOCS6 PPP4R1 SMAD4 ADCYAP1 DLGAP1 CABYR ESCO1 SLC14A2 RAX ST8SIA5 MBD1 DTNA CD226 YES1 MBP DSG2 ELOA2 APCDD1 MOCOS SLC14A1 ATP8B1 RNF138 NETO1 BCL2 SMAD2 MALT1 LMAN1 LIPG MBD2 DCC MEX3C ROCK1 STARD6 CPLX4 ZBTB14 CDH7 NFATC1 KDSR AQP4 PMAIP1 ABHD3 EMILIN2 ZNF24 PIAS2 RNF152 SEC11C LAMA3 SERPINB2 CFAP53 LOXHD1 HDHD2 GATA6 CDH2 MC4R MRO RTTN MC2R ANKRD12 AFG3L2 SERPINB13 PARD6G MPPE1 NARS1 RAB31 DSC3 SERPINB3 NDC80 NDUFV2 SERPINB10 SERPINB12 PSMG2 NPC1 SALL3 OSBPL1A ST8SIA3 TMX3 PIEZO2 TYMS USP14 ELP2 LPIN2 MIB1 HAUS1 MAPRE2 ELAC1 ATP5F1A MC5R DSC2 IER3IP1 CTAGE1 DSG1 ACAA2 TXNL4A ATP9B TCF4 GNAL EPB41L3 SMAD7 PTGR3 TXNL1 VAPA SNRPD1 CNDP2 CBLN2 PTPN2 IMPA2 GRP METTL4 GALR1 POLI DYM NAPG KIAA1328 TNFRSF11A WDR7 RBBP8 RNF125 TTR PSMA8 VPS4B FECH CHST9 PIK3C3 ONECUT2 ALPK2 DSC1 RIOK3 CIDEA RALBP1 PIGN GALNT1 RAB27B B4GALT6 FBXO15 SERPINB7 CDH19 CTIF CCBE1 TWSG1

Column: nar_gkl529_gkl529_Supplementary_Table_1.xls-Chrom17_G4-Ensembl_ID
Caption: [Supplementary Material]
Genes (855): RAB5C UNC45B MYH8 RAB40B COG1 PRPSAP2 C1QBP OR1A1 NXN RSAD1 MYL4 THRA CYB561 FDXR MBTD1 SPNS3 RTN4RL1 EIF5A KRABD2 MAPT MAP2K3 SHPK SLC43A2 FBXL20 LLGL2 UBB SUZ12 EVPL HIGD1B CENPV ABCA9 GGA3 FXR2 RPL23 SLC6A4 KRT28 CPD MED31 PHF23 HOXB13 INTS2 TLK2 OR1D2 GSDMB ACSF2 CENPX WIPF2 TRIM37 CA4 AXIN2 SRSF2 FAM117A HOXB6 NHERF1 ASGR2 FOXK2 ABCA6 ITGB4 TM4SF5 SPOP PFN1 ENO3 CD300A TSR1 ERBB2 SLC16A11 PRPF8 TAC4 UNC119 ACAP1 DPH1 CCL1 KCNJ16 GRB2 EPN3 DBF4B WDR45B HASPIN KRT32 RILP CFAP52 PNPO SHBG EPN2 KLHL11 KCNH4 B9D1 RPA1 AKAP1 FMNL1 SEC14L1 CYB5D1 SPAG9 CD300E FBF1 SPECC1 SLC46A1 RUNDC3A PPM1E DLX3 ZACN CNTD1 WIPI1 SLFN5 ITGA2B PNMT TMUB2 SPPL2C PSMC3IP MIF4GD SLC38A10 KRT12 VTN OR1G1 CDK5RAP3 KRT39 CORO6 KRT26 B4GALNT2 DDX5 MRPS23 PITPNA VEZF1 PCTP BIRC5 FADS6 AP2B1 OSBPL7 OGFOD3 MTMR4 KRT13 TLCD3A IFI35 LRRC37A AIPL1 WBP2 NME1-NME2 RAB37 HEATR6 SLC26A11 SKA2 TVP23B HOXB5 DHRS7B ZNF232 TNFAIP1 VCF1 TMEM97 NOL11 TEKT1 RPTOR CTDNEP1 C17orf75 ZZEF1 LIG3 INPP5K COPS3 SLC16A13 NDEL1 MARCHF10 CCL7 ABCC3 BAIAP2 ALOXE3 FBXW10 WDR81 ALDOC ASIC2 PLD2 PAFAH1B1 MEOX1 NUFIP2 TMEM101 ODF4 USH1G PMP22 TCAP CTC1 NR1D1 SEPTIN9 CSH1 CHAD SDF2 SYNGR2 HS3ST3A1 PRAC1 RHBDF2 CDC6 CXCL16 EVI2B CD300C P3H4 NEUROD2 NAGLU MYO15A EFCAB5 CD300LG TK1 MMD CD300LB PLXDC1 NCOR1 NKIRAS2 TUBG2 NPTX1 ARSG ATP2A3 ZNF652 GRIN2C CDR2L MPP3 CHD3 CYB5D2 TACO1 ABCA10 SPATA20 CLDN7 TNFSF13 SMCR8 SLC16A5 CNP MED9 SPATA32 DHX33 PHF12 TRARG1 TOM1L2 PITPNM3 FAAP100 ICAM2 ERAL1 KAT2A ENDOV COIL RAC3 SLC47A2 WFIKKN2 DNAAF19 ZPBP2 KRT37 GLOD4 GHDC CNTNAP1 WNT9B STX8 WSB1 SPAG7 POLR2A KCNJ2 ZNF830 TMEM88 GSDMA SHISA6 UBE2O DRG2 SCO1 ARHGEF15 PLSCR3 OTOP2 HES7 SCRN2 ABI3 NOTUM RANGRF KCNAB3 NAGS KIF1C RAD51D HGS PRKAR1A EXOC7 TAOK1 CCR10 DNAH9 FASN ULK2 SARM1 GPATCH8 TOP3A ABCA5 PROCA1 GLP2R ALOX12 TNS4 SMARCE1 QRICH2 LGALS3BP FGF11 VMP1 CDK5R1 TP53 EZH1 SGSM2 KANSL1 NTN1 EFCAB13 FLII HID1 DLX4 RAI1 PPM1D ENGASE NF1 ZNF18 DLG4 P2RX1 CANT1 KIF19 TUBG1 DCAF7 GOSR1 PIGL IKZF3 SMG6 SNF8 CHMP6 PIPOX MAPK7 PEMT CDC42EP4 ST6GALNAC1 CEP112 CSF3 TBX4 HOXB4 RNFT1 RETREG3 MED1 TOB1 AOC3 WNK4 CLUH PSMB6 ACE EFTUD2 ZNF286A RPL23A PSMD11 COASY SCARF1 ANKFN1 KCTD2 NCBP3 USP36 SRR H3-3B USP32 TSPAN10 EIF4A3 ARHGDIA HEXD GID4 GNGT2 HELZ GPS1 KRTAP4-5 STAT5A VPS53 ZNF624 SCPEP1 MYH3 ENPP7 KRT27 NOG AMZ2 SOST SLC25A19 INCA1 COPRS MRPL27 MFAP4 RNF213 SECTM1 MTNAP1 CBX1 FOXJ1 ZNF287 FOXN1 MYBBP1A TTC19 MRPS7 KRTAP17-1 VAT1 TMEM94 KRT33A TMEM102 PLD6 CYTH1 FNDC8 G6PC1 ADAM11 SLC16A6 FN3KRP ELP5 FLOT2 MPP2 CD300LF CD79B XAF1 LRRC59 AURKB MINK1 APOH UTP18 GRAP ANKRD13B METTL16 HIC1 CACNG4 MKS1 PEX12 ARMC7 TIMM22 OR3A1 MYH13 KIAA0753 WNT3 CTNS CASKIN2 MED11 TMC8 SP6 SLC52A1 SLC47A1 SLC5A10 RAMP2 TVP23C RPL27 MED24 KRT33B QTGAL TBX2 HSD17B1 CARD14 STAT3 KIF2B TSPOAP1 RASD1 PRR15L ACLY C1QTNF1 GIT1 PDK2 RNF135 RNF112 TMC6 PPP1R9B CHCT1 KPNA2 KRTAP4-1 MRPL10 PYCR1 OR1A2 NEK8 TRPV1 XYLT2 ARHGAP44 JMJD6 CD7 TMEM106A MLX PSMD3 RPAIN PDE6G YWHAE NSF KCNJ12 LSM12 MIEF2 SRP68 DNAI2 ABR MRM3 PIMREG P2RX5 RABEP1 NAA38 LUC7L3 SENP3 MED13 TMEM132E NFE2L1 EFNB3 ETV4 FLCN POLDIP2 CRYBA1 ATP5PD GRN SLC25A39 PRKCA ST6GALNAC2 LIMD2 HDAC5 RAB34 EPX PHB1 SERPINF2 FBXO39 PGAP3 ITGA3 SOX15 SLC4A1 CBX4 MRPL58 RAPGEFL1 PTRH2 CHRNB1 GPRC5C AKAP10 GALR2 RPL38 GNA13 CCR7 LGALS9 DCAKD ALYREF RAB11FIP4 LRRC46 TRAPPC1 TP53I13 ANKRD40 SMTNL2 NUP88 TMEM98 ALOX15B NPEPPS GEMIN4 MYH10 ATP1B2 LRRC45 NARF CUEDC1 CLEC10A ERN1 HEXIM1 TMEM220 PPP1R1B KRTAP9-8 P4HB KRT23 CA10 HOXB8 KRT36 CRLF3 KRT35 ADAP2 BRIP1 NAT9 RARA RPL26 LLGL1 TNRC6C SLC13A5 SLFN11 CRHR1 SSTR2 OR1E2 SLC16A3 ABCA8 ASPA SAT2 SAMD14 GAS7 MPDU1 EMC6 STAC2 MIS12 RPS6KB1 RECQL5 KPNB1 SLC35B1 TUBD1 RNF167 RUNDC1 CCDC47 RNF43 COL1A1 TRPV3 NT5C3B ACTG1 STARD3 ADPRM SCIMP SRSF1 PSME3 RSKR TEKT3 TIMP2 G6PC3 CD68 SLFN13 UTP6 SEZ6 HLF KRT38 ASB16 KRT15 CACNG5 NLE1 STAT5B ELAC2 RPL19 CAMTA2 ALOX12B SLC25A10 ARRB2 TBX21 SPEM1 HOXB3 BPTF ATP6V0A1 CALCOCO2 LRRC75A KRT20 PTGES3L-AARSD1 DHX58 HOXB2 SPATA22 GAA CNTROB GRB7 MNT UBE2Z TEX2 CCL13 FAM222B CCL8 NOS2 MRC2 TRIM25 MYO1C OMG SPHK1 CRK CCDC42 YPEL2 UBALD2 ZBTB4 NSRP1 TBKBP1 GPS2 KRT9 GALK1 TOM1L1 SGCA PSMD12 SNX11 KAT7 EME1 KRT14 MYO18A KRT16 SOX9 COX10 DUS1L BLTP2 MSI2 DDX42 UBTF RPRML RPH3AL MYH2 KRTAP4-4 SEPTIN4 ANKFY1 EFCAB3 CCT6B MAP3K14 NT5C SAP30BP SPAG5 HOXB9 FAM20A ZNF750 ACOX1 TBCD AANAT IGFBP4 ACADVL NGFR ATAD5 ANAPC11 SMURF2 TRPV2 JPT1 SREBF1 SDK2 HCRT CASC3 NLGN2 TMEM11 RAD51C BECN1 TRAF4 DUSP3 C1QL1 LPO RHBDL3 MGAT5B SLFN12 ARHGAP27 MIEN1 AOC2 PFAS FN3K GABARAP ALDH3A1 VPS25 GIP HS3ST3B1 NXPH3 GDPD1 SSH2 PER1 SHMT1 GOSR2 ZFP3 BCAS3 UBE2G1 TTLL6 KRT34 UTS2R SLC25A11 PIGS GUCY2D TMEM107 CBX8 KRT10 DGKE SPEM2 MAP2K6 EVI2A MFSD11 UNC13D CAMKK1 DVL2 FKBP10 EIF4A1 TSEN54 OR3A3 SMARCD2 COPZ2 LASP1 GAST CACNB1 MFSD6L CACNA1G ANKRD40CL SLC39A11 MAP3K3 ZMYND15 TEPSIN ABHD15 DNAH17 ARL4D DHX8 SOCS3 EIF1 MPO KCNH6 BRCA1 CLTC MYCBPAP CYGB CDC27 ASGR1 TLCD1 RFLNB TEX14 LRRC37B KLHL10 PCYT2 NPLOC4 YBX2 TXNDC17 DCXR USP6 AFMID HAP1 SLC2A4 HEXIM2 FZD2 PGS1 VMO1 ALOX15 GH2 WSCD1 TTYH2 NLRP1 RNF157 SKAP1 TRIM65 SGSH SCN4A MAFG APPBP2 ATP5MC1 KRT24 DNAJC7 ATPAF2 TMEM92 ORMDL3 SP2 TEX19 KRT19 BCL6B PITPNC1 DERL2 PIK3R5 SUPT6H NLK PYY DHX40 ZNF385C PPY CCL11 KRT31 OTOP3 CCL2 PLEKHH3 MYOCD ZNF207 CDK12 RCVRN CAVIN1 FTSJ3 CSNK1D TMIGD1 CEP131 CACNG1 ITGAE TRIM47 CHRNE NUP85 PRPSAP1 COX11 DRC3 CCDC43 IGF2BP1 SLC13A2 SMG8 MYH1 GGT6 NMT1 JUP ALDH3A2 TBC1D16 SLC38A12 ASPSCR1 SMYD4 PSMC5 ADORA2B HOXB1 SERPINF1

Column: nar_gkl529_gkl529_Supplementary_Table_1.xls-Chrom17_G4-HGNC
Caption: [Supplementary Material]
Genes (652): SNX11 CACNA1G STAT5A HGS CANT1 ABCA9 HNF1B MYH2 RTN4RL1 AIPL1 LPO GPS1 RCVRN MLLT6 KRT38 PSMC5 CA10 KRT12 CCL15 KRT36 SECTM1 LLGL1 RABEP1 TMC8 ADAP2 CAVIN1 GPS2 YPEL2 C1QL1 RAB5C NAGS KRT28 CD7 RNF135 ABCA5 RAI1 USH1G ASB16 SEZ6 CRYBA1 COX10 CCL18 KAT7 PSMD3 DDX5 NPEPPS ABR GRB7 LLGL2 POLG2 ATP5PD MPDU1 PIGW PRKAR1A DRG2 GAS7 ATP2A3 CNP WNT9B HAP1 DUSP14 TIMM22 HOXB5 CCL16 ADORA2B TXNDC17 WFIKKN2 GALR2 TRAPPC1 GGNBP2 COL1A1 FBXW10 LGALS3BP AKAP1 CCL2 RPS6KB1 ZNF652 MRPS7 CARD14 BCL6B STARD3 ITGB4 P4HB ALDH3A1 G6PC1 ERBB2 EPX GGA3 LYZL6 PITPNA KRTAP4-1 NHERF1 TRIM25 HS3ST3A1 MYO1C RPL19 AURKB EZH1 HELZ MYH8 UBB NEUROD2 MMD ACAP1 SPOP MFAP4 ATP5MC1 PLXDC1 WBP2 GPRC5C MYCBPAP NME1 PIPOX CCR10 TAF15 PNMT ARMC7 ARHGEF15 DLX3 MIEF2 NR1D1 BRIP1 DNAH17 MAP2K3 EME1 TRPV2 RASL10B ACE GABARAP SLC13A2 KCNJ16 HASPIN CDC27 KLHL11 EIF4A3 TNRC6C HIC1 C1QTNF1 OR1G1 VAMP2 AKAP10 EIF5A ALOX12B MAP2K6 SLC26A11 NDEL1 KAT2A SCO1 SLC4A1 OR1A1 PSMD12 EFNB3 SOX9 SRSF1 PSMD11 RARA KCNAB3 ABCA8 HOXB3 HEXIM2 ZNF232 DNAH9 UNC119 PITPNM3 MYO18A YWHAE SKA2 AXIN2 NFE2L1 HOXB9 PRPSAP2 OR1D2 DLG4 SHPK IKZF3 CUEDC1 PPP1R9B MED24 PRKCA HOXB13 GLP2R ABCA10 RAB37 CACNG4 TUBG1 KCTD11 CHD3 GIP CPD KRT20 RNF112 THRA CBX4 SYNRG NXN MRPL10 SUPT6H COG1 PIK3R5 MRPL12 P2RX1 SLC25A11 CD68 MYH13 SENP3 RSAD1 CRLF3 SOCS3 TM4SF5 OTOP2 MGAT5B JPT1 ICAM2 TEX14 CCL3L1 TRAF4 SLC52A1 MYH3 NKIRAS2 ITGA3 CCR7 CCL3 NSF TAX1BP3 CSNK1D SIRT7 CCL7 ATPAF2 FDXR MRPL38 CAMTA2 NMT1 TK1 SSTR2 PECAM1 RAB40B PRPF8 CYGB GH1 PCYT2 KCNJ12 EVI2A TVP23B NTN1 AOC2 MNT CYB561 KRTAP4-4 STAT3 RAD51D RAMP2 EPN2 SUPT4H1 KCNJ2 TIMP2 WSB1 FKBP10 POLR2A EIF4A1 MYO19 KRTAP9-4 DERL2 CHAD ZNF207 PCTP CLDN7 NME2 GNA13 DHX8 ARHGDIA SYNGR2 RAB11FIP4 HOXB7 PAFAH1B1 MAPT KRT23 BIRC5 TRIM65 FMNL1 CHRNB1 PDK2 DVL2 COIL ABCA6 PSME3 HS3ST3B1 KRT13 KRT16 COX11 IGFBP4 SOCS7 ABI3 SPAG5 LASP1 CLTC CDC42EP4 PHB1 TRPV1 KRT19 NT5C VTN GSDMA MYOCD FN3K AATF LGALS9 ALOX15 OR1A2 CTNS ATP6V0A1 PNPO C1QBP KCTD2 FLII ALDH3A2 PIGS EVI2B ARRB2 PFN1 SMCR8 TRPV3 TTYH2 ZBTB4 RNF167 CHRNE CCL13 CD79B TEKT1 CCT6B RUNDC1 TTC19 JUP CXCL16 KRT35 TUBG2 PSMB6 CORO6 KPNA2 SGCA PDE6G NLK PRPSAP1 RPH3AL NPTX1 TADA2A TNFAIP1 SUMO2 NGFR ASGR2 STAT5B COPS3 FGF11 WDR45B SHMT1 SCN4A ASGR1 RNF157 MTMR4 FXR2 COASY RAC3 ASPA H3-3A CYTH1 KRT15 QTGAL ZNF287 MLX MYH10 SLC16A3 SLC25A19 ALYREF CSHL1 P2RX5 HDAC5 FAM20A FBXL20 KRTAP4-5 PPM1D FLCN OR3A2 HOXB1 MRPL45 FTSJ3 ABCC3 AP2B1 AANAT UBE2G1 CBX8 CA4 DHX40 PIP4K2B PEMT HSPB9 GOSR2 DCXR NOG SCPEP1 GUCY2D APPBP2 HLF SEC14L1 SLC6A4 ODF4 SDF2 ALOX15B FADS6 RECQL5 KRT37 SPHK1 UNC13D GRAP SLC13A5 ETV4 IFI35 TOB1 SRSF2 APOH GRN PITPNC1 ARHGAP27 PIGL ST6GALNAC1 B4GALNT2 PHF12 RAD51C MPO DUSP3 CTDNEP1 ENPP7 SMURF2 SMARCE1 SRR OR3A1 SPAG7 MINK1 NOS2 CRK CDK5R1 MRPS23 COPZ2 MED1 CCL1 MBTD1 DNAJC7 KRT24 MAFG ZZEF1 MED31 ACACA SERPINF2 FLOT2 CCL5 ZNF18 ENO3 XYLT2 STAC2 KRT14 CDK3 KRT17 GEMIN4 TUBD1 ALOXE3 KRT34 MED13 RPL27 TBX4 KCNH4 ITGAE TOM1L1 ANAPC11 ITGB3 KCNH6 MYH1 KRT10 MYL4 DDX52 TAOK1 ACOX1 MSI2 PSMB3 BECN1 RAB34 DDX42 MRPL27 RDM1 KLHL10 VEZF1 PPP1R1B GIT1 SHBG NLRP1 CENPV SLC16A5 KRT27 KRTAP17-1 CSF3 SOST PLD2 MYH4 PFAS MMP28 FOXN1 ACADVL ACTG1 ZNF624 CASC3 TMC6 GAS2L2 KIF1C KRT33B UBTF UTS2R CDK5RAP3 CACNB1 ZMYND15 ACLY RAPGEFL1 POLDIP2 TRIM37 MRM3 ITGA2B CBX1 RPL26 SLC16A13 HOXB8 CDC6 FOXJ1 KRT25 STX8 CACNG1 SSH2 SERPINF1 SREBF1 PYY ADAM11 TBX2 HES7 CCL4 NCOR1 MRPL58 UNC45B TRIM16 ARL4D G6PC3 EPN3 AOC3 RILP KRT9 PER1 ERAL1 RPL23 KPNB1 SUZ12 PMP22 OR1D4 OMG SAT2 SGSM2 ORMDL3 TSPOAP1 NLGN2 KRT31 PPM1E MAP3K3 MYO15A CCL23 TBC1D16 NXPH3 SDK2 AFMID ALOX12 TP53 DNAI2 MRC2 ASIC2 EVPL MEOX1 TOP3A CAMKK1 BRCA1 RPL38 OTOP3 HOXB2 FASN MED9 ALDOC NEK8 MYBBP1A RPL23A DHX33 ZNHIT3 TEKT3 BAIAP2 GALK1 SLC35B1 SLC43A2 CCL8 NUP88 TNFRSF13B ANKFY1 GRB2 OR1E2 NAGLU KRTAP4-2 DGKE LHX1 TNFSF12 PLEKHM1 GNGT2 CCL11 ATP1B2 OSBPL7 GOSR1 CACNG5 CASKIN2 TBX21 SKAP1 SLC25A10 TOM1L2 GRIN2C SMYD4 SRP68 FZD2 MAP3K14 GAA KRT32 GDPD1 SLC2A4 LIG3 WNT3 TRIM47 HOXB6 TCAP HSD17B1 HCRT CNTNAP1 ERN1 SLC16A11 KIF2B MPP3 SGSH PPY SCRN2 TAC4 HOXB4 RHBDF2 SP2 PEX12 RPA1 FBXO39 SOX15

Column: nar_gkl529_gkl529_Supplementary_Table_1.xls-Chrom16_G4-Ensembl_ID
Caption: [Supplementary Material]
Genes (643): ADGRG3 CETP PRSS36 GSE1 ZNF423 MSRB1 VPS35L DYNC1LI2 NDUFAB1 TPSG1 GSPT1 ZSCAN32 CDIPT DDX19B HAPSTR1 BCKDK YPEL3 TMEM204 MPV17L PDXDC1 FOXL1 ITGAM APRT RAB40C NDE1 SPNS1 CMTR2 CMC2 KLHL36 NPIPB6 ANKS3 CFAP20 MT2A PRM2 SETD6 SLC5A2 C16orf54 SNTB2 MSLN HSD17B2 FOXF1 HSF4 SCNN1B BFAR DPEP2 MTHFSD CNTNAP4 CLCN7 TRAF7 ADCY7 UMOD MON1B THOC6 HBQ1 PARN HDIP1 NUBP1 ZSCAN10 TNFRSF12A BCL7C MYL11 TK2 SPMIP8 ZNF764 ORC6 DOC2A ZNF174 CIBAR2 MVD CRYM CTRL ZC3H7A CIAO3 CIITA KCTD5 SLC38A7 RHOT2 RSPRY1 IL34 ACSM1 HBZ NLRC5 CLEC16A PKD1L2 CDH16 TERF2IP CA5A CDYL2 BANP TCF25 GSG1L COG4 ADAT1 CIAPIN1 ARL2BP AKTIP ERN2 CMIP CHP2 SLX1A GCSH FLYWCH2 MEIOB ZNF319 MT1E ZNF785 MCRIP2 FOXC2 CDH13 WWP2 NUDT16L1 ZFPM1 KLHDC4 BBS2 TEKT5 LDHD KARS1 SEPTIN1 HS3ST2 TRAP1 FLYWCH1 TPPP3 TLCD3B RUSF1 OR2C1 MARF1 CA7 BCAR1 ACSM2A MMP15 NFAT5 METTL9 MRPS34 TSC2 C16orf46 RGS11 EEF2K PLA2G15 PKD1 TELO2 SH2B1 CPNE7 CHTF8 CMTM2 COG7 ST3GAL2 DPEP1 CALB2 COX6A2 TIGD7 NOD2 TNRC6A MT1F CCDC102A LOC400499 AMFR TFAP4 CDH1 CIAO2B CHST4 CARHSP1 AARS1 ABCC12 E4F1 LITAF ROGDI CACNG3 RPL13 RPS15A ZNF263 PRSS22 NOMO3 SLX1B TMEM170A PRSS8 RBL2 VPS35 ZDHHC1 PSMD7 MRPL28 USP10 MT1G ANKRD11 PLLP XPO6 MAPK3 NRN1L DDX28 UQCC4 ARHGAP17 ARMC5 KRABD5 ZNF689 PPL TXNL4B ITGAX TBC1D10B NSMCE1 RPS2 PHLPP2 MOSMO GINS2 PLEKHG4 MMP25 PAQR4 GPRC5B XYLT1 UBN1 GALNS SLC7A6 LDAF1 CPNE2 MMP2 SGF29 IRX3 GFER DNAAF1 PRR14 PRM1 NOMO1 MAP1LC3B SIAH1 PLK1 RHBDF1 ACSF3 TEDC2 DDX19A ZNF500 RIPOR1 PRSS33 BOLA2 PRRT2 ADCY9 GLIS2 PDPK1 NUBP2 LUC7L SOCS1 ACSM5 ABCA3 ZNF276 TSR3 CYLD KCTD13 SNRNP25 CHMP1A DNAAF8 ANKS4B IST1 ATP2A1 GP2 ZFHX3 PHKG2 VPS9D1 CES5A ATXN2L HYDIN HCFC1R1 CPPED1 DOK4 NME4 MRTFB CD2BP2 NME3 EARS2 CHST6 DHX38 PMFBP1 QPRT CRISPLD2 ZNF778 AQP8 POLR2C HAGH SCNN1G RRN3 DHODH ZNF768 SOX8 RHBDL1 CBFB CYBA RPL3L ZNF205 DNAJA2 INO80E PDPR CHD9 ABCC11 ABAT CDH5 C16orf78 MLST8 LMF1 IFT38 CLMB TPSD1 SNX20 CENPN HSD11B2 TXNDC11 PDIA2 COQ9 ITGAD BMERB1 PRM3 PRDM7 THAP11 RMI2 NUTF2 IQCK MLKL KAT8 SF3B3 NKD1 STX1B PHKB UQCRC2 GLG1 SPSB3 KDM8 FAM234A TPSAB1 NFATC3 ERCC4 MARVELD3 MAZ WWOX STX4 ZNF19 PHAF1 ZNF668 CLEC18A KREMEN2 IL27 MATCAP1 FANCA ABCC1 UNKL TBL3 CDK10 MEFV DUS2 N4BP1 OSGIN1 TRAPPC2L HIRIP3 ECI1 SSTR5 KIAA0513 ALG1 WDR59 DEXI TNP2 RPUSD1 CASKIN1 KATNIP TENT4B SPN IRX6 PARD6A VAC14 CDR2 RABEP2 NMRAL1 RAB26 CRAMP1 CCNF SYNGR3 SNN ITGAL NPIPB9 OR1F1 FHOD1 DEF8 TNFRSF17 CCL17 ATP6V0C SALL1 NOL3 ZNRF1 IFT140 SRCAP COTL1 RNF40 NAE1 NOB1 DPEP3 MYH11 VPS4A DRC7 CTCF TPSB2 PGAP6 PYCARD GNPTG PDZD9 ORAI3 TMEM186 UBE2I WFIKKN1 ADAMTS18 CMTM4 MEAK7 AMDHD2 CACNA1H KIFC3 ZNF48 ANTKMT SEPTIN12 CORO1A FA2H SDR42E1 REXO5 METTL22 ACD SLC7A6OS PLCG2 PDILT OGFOD1 ATMIN ZNF598 HSD3B7 PSME3IP1 METRN EDC4 LPCAT2 NTAN1 GRIN2A CCL22 STUB1 EMC8 WFDC1 MTSS2 RSL1D1 RANBP10 NQO1 DNASE1L2 VKORC1 ELMO3 CBFA2T3 SYT17 GABARAPL2 GGA2 TMC5 CORO7-PAM16 SPG7 ZNF597 LONP2 EIF3C UBFD1 PRKCB USB1 SULT1A2 TRIM72 ATP6V0D1 MPG NDRG4 CCP110 ZP2 ATP2C2 PALB2 NFATC2IP RRAD TSNAXIP1 IRF8 TAT NPRL3 ACSM3 ELOB EEF2KMT HMOX2 IL4R MBTPS1 FUS NHERF2 FBRS VAT1L SRRM2 UTP4 CDH11 CDH15 BRD7 AGRP CX3CL1 ABCC6 IRX5 SMPD3 GPT2 VASN DNAJA3 MLYCD TBX6 GDE1 AXIN1 CES2 GFOD2 RBBP6 AP1G1 TMED6 PRSS21 USP31 FBXO31 NUP93 NAGPA CBLN1 IL32 NDUFB10 PDP2 FAHD1 CFDP1 CEP20 SULT1A1 HAS3 IL21R HSDL1 CNGB1 ESRP2 CSNK2A2 SLC12A3 BCO1 CMTM3 ATF7IP2 NLRC3 NOXO1 RAB11FIP3 USP7 NETO2 GTF3C1 HBA2 CMTM1 ITFG1 POLR3K IGFALS SHCBP1 MAPK8IP3 POLR3E CNOT1 NTHL1 DYNLRB2 LRRC36 LYRM1 ALDOA CD19 CYB5B ZKSCAN2 SEZ6L2 TMC7 CES3 SMG1 CDH3 GOT2 ADGRG5 MT4 FCSK ASPHD1 ZDHHC7 ARL6IP1 OTOA SNX29 RBFOX1 FBXL19 PPP4C COQ7 ZC3H18 SLC7A5 ZG16B DBNDD1 IGSF6 TAF1C UBALD1 GDPD3 MT1B SEPHS2 PIGQ CREBBP HERPUD1 GLYR1 KATNB1 PLA2G10 ENKD1 TAOK2 SPATA33 JMJD8 NPIPA5 DNAH3 PSKH1 GNG13 KCNG4 MT1X AHSP CTRB1 WDR24 PYDC1 HS3ST6 CHST5 CDT1 ZNF23 ZNF200 GINS3 KIF22 NUDT21 NTN3 GNAO1 COX4I1 DCTN5 PMM2 MAF ZCCHC14 CDH8 TUFM PKMYT1 CFAP263 CES4A HEATR3 TGFB1I1 TERF2 CAPN15 SLC5A11 NECAB2 MVP FBXL8 CLEC3A FBXL16 MT3 RNF166 MPHOSPH6 SPATA2L ZNF75A JPH3 BAIAP3 CTF1 SLC12A4 NUPR1 ERI2 BRICD5 CLN3 PRSS27 DRC4 SLX4 ADAD2 ZNF646 SLC9A5

Column: nar_gkl529_gkl529_Supplementary_Table_1.xls-Chrom16_G4-HGNC
Caption: [Supplementary Material]
Genes (419): SYNGR3 ADGRG3 CNTNAP4 SCNN1G IGSF6 CDH16 CPNE7 FHOD1 ZP2 POLR3K PLA2G10 VPS35 TERF2 CES2 PPL EMP2 PKD1 HBQ1 HSDL1 ZNF423 RBL2 GNAO1 TK2 HERPUD1 CDYL2 OTOA ZNF23 PSMD7 RSL1D1 ADAT1 RRN3 SNX29 PKD1L2 SPN ACD MON1B ZDHHC7 COX6A2 AQP8 WFIKKN1 PAQR4 LDHD NDUFB10 ATP6V0C CRYM BRD7 KREMEN2 POLR3E VAC14 CRISPLD2 DYNC1LI2 DNAH3 CDR2 QPRT HSD11B2 FANCA NUBP1 CHD9 HSBP1 ZNF597 GPRC5B KCTD13 CHST6 RGS11 CBLN1 MEFV CREBBP NME4 CYLD CCL22 KCTD5 COX4I1 RNPS1 BAIAP3 E4F1 UQCRC2 PGAP6 GPT2 CHST4 PRM2 MPHOSPH6 STX1B TNRC6A PARD6A CCNF AKTIP NHERF2 TPSG1 NME3 BBS2 MVD CDK10 CCL17 ATP2A1 RANBP10 NAGPA KATNB1 PHKG2 ZNF174 ZNF319 TIGD7 METRN FUS UBE2I CDH3 TBX6 SLC9A5 NTHL1 ELMO3 ABCC6 TFAP4 ZNF276 CDIPT ELOB RABEP2 IFT38 ZDHHC1 COG7 DOC2A CD19 MLKL LCAT IL27 GFER CTRL TSC2 SEPHS2 CBFA2T3 KIFC3 CES1 ATF7IP2 IL21R ZNF646 OR2C1 ZSCAN32 DHODH UNKL HCFC1R1 VPS4A MT1H PMM2 BCKDK YPEL3 TNFRSF12A USP10 GOT2 PDIA2 KAT8 SMPD3 NDE1 PMFBP1 MARVELD3 SLC12A4 USP7 MRPL28 CORO1A ADCY7 DYNLRB2 TMC7 PSKH1 GNG13 MAP1LC3B CNOT1 SNTB2 CACNA1H MPG NETO2 TMED6 STX4 SULT1A3 CORO7 NUTF2 CLN3 TERF2IP LUC7L ZFHX3 ZNF263 ADCY9 POLR2C CLDN9 MT1G FBRS CX3CL1 ABAT CTCF CYBA TRAF7 ERCC4 SALL1 BCAR1 CLCN7 MBTPS1 NKD1 NFATC2IP ABCC1 RHOT2 DPEP2 SEZ6L2 FLYWCH1 CALB2 ITGAM PKMYT1 HAGH EEF2K AGRP ZFPM1 ZNF75A VASN TUFM ABCC12 SOCS1 DNAJA2 JPH3 CA7 IRX3 MMP25 GLIS2 STUB1 ALDOA RRAD MMP2 ZNF598 WWP2 RAB11FIP3 ZKSCAN2 SLC5A11 HMOX2 USP31 TAT CPNE2 GNPTG NOD2 FBXL16 KIAA0513 IRX5 SLC7A6 MMP15 PIGQ ARL2BP SLC7A5 ACSM3 SLC5A2 PLCG2 SNN ITGAD FOXF1 NOMO1 SIAH1 ZNF205 PKD1L3 CDH15 PRSS22 TSNAXIP1 APRT RPL13 TAOK2 PRM3 TPSAB1 IL32 RPS15A DRC4 WFDC1 UBN1 CD2BP2 CMTM4 ZNF200 KARS1 GSPT1 ZSCAN10 GABARAPL2 GALNS TUBB3 CDH11 BFAR KIF22 FOXC2 CAPN15 ABCC11 NECAB2 NOMO2 CRAMP1 MLYCD ADAMTS18 SSTR5 XYLT1 SULT1A1 SF3B3 HPR RBBP6 RNF40 DNASE1L2 ATP6V0D1 RPL3L IL4R RHBDF1 COQ7 PRM1 PPP4C NAE1 RAB40C ITGAX MAPK3 ORC6 CBFB CACNG3 COG8 MYH11 THAP11 DNAJA3 CHST5 PLA2G15 ABCA3 EIF3C CFDP1 COTL1 ZCCHC14 ALG1 PRSS21 MT4 GCSH PHKB CETP DECR2 PARN HSD17B2 HAS3 XPO6 SHCBP1 CNGB1 ZNF267 CTF1 PLK1 GP2 SRRM2 CSNK2A2 TRAP1 FA2H NUDT16L1 NTN3 TNFRSF17 NUBP2 GLG1 FBXO31 DDX28 GAN ECI1 MAF OR1F1 HSD3B7 SLC12A3 KCNG4 FBXL8 MSRB1 RHBDL1 NTAN1 IGFALS RNF166 PRKCB RPS2 RAB26 EXOSC6 DHX38 MVP SOX8 NQO1 ZNF48 DPEP1 BCO1 FCSK RPUSD1 SPG7 LAT PRSS8 CDH1 CDH13 DPEP3 ITGAL HS3ST6 HBA1 AARS1 NOXO1 ACSM1 ARL6IP1 CMTM1 KLHDC4 ZNF19 FOXL1 TENT4B PYCARD AXIN1 MT1B CDH8 GRIN2A HIRIP3 FAHD1 MSLN CA5A TNP2 IRX6 TXNL4B MT3 AHSP MRPS34 HYDIN TPSD1 NDUFAB1 NFAT5 TMC5 HS3ST2 UMOD COG4 CIITA ZNF500 NFATC3 SCNN1B MT2A DOK4 MAZ CDH5

Column: nar_gkl529_gkl529_Supplementary_Table_1.xls-Chrom15_G4-Ensembl_ID
Caption: [Supplementary Material]
Genes (434): STRA6 KIF23 GOLGA6L2 KIF7 MAPK6 VPS18 MINAR1 SCAMP5 DUOX1 NR2F2 SNX33 PPIB RPUSD2 LINGO1 BUB1B CHRNA5 EMC4 TIPIN PARP6 RORA ANKDD1A LEO1 RHCG SMAD3 NMB ACAN PLA2G4F SPTBN5 ICE2 SNUPN SH3GL3 EXD1 FANCI B2M LRRK1 ZFYVE19 CIB2 SLC24A1 CYP1A1 RAB27A SHC4 MAP1A C15orf40 EFL1 DPP8 MTFMT LACTB FAM81A ISG20 GCHFR RAB8B ITGA11 SKIC8 OTUD7A CEP152 ATOSA TSPAN3 MRPS11 CIAO2A DTWD1 GALK2 NRG4 IQCH TCF12 RHOV PLCB2 ABHD2 GABPB1 ZSCAN29 RNF111 SNAPC5 TTBK2 RSL24D1 MYO5C COX5A ARNT2 ALPK3 ADAM10 AP3S2 GOLGA6D POTEC GOLM2 BNC1 ANXA2 SPG21 COMMD4 C2CD4A LARP6 EHD4 SCG3 LINS1 NOP10 LOXL1 CHSY1 COPS2 IVD AVEN CRABP1 GLDN IMP3 NIPA1 SYNM SNX1 APBA2 NUSAP1 SPRED1 TMOD3 ULK3 HAUS2 TBC1D2B ISLR2 SLCO3A1 ADAMTSL3 CHRNA7 OR4F15 UBE3A SEMA6D KLHL25 DISP2 RPLP1 PRC1 WDR72 RPS17 FAM174B SLC51B PEX11A OR4F5 RMDN3 STARD5 HMG20A PGBD4 ADAMTS7 IREB2 AAGAB RFX7 EIF2AK4 TIPE3 BBS4 CLK3 PCSK6 VPS13C TSLIG3B PSMA4 USP8 GTF2A2 DUOXA2 FOXB1 UBR1 RPL4 TMCO5A LRRC57 RASGRP1 CHAC1 SLC28A1 ZFAND6 FAH SLC30A4 FURIN IDH2 SLC27A2 MTMR10 HAPLN3 CHRFAM7A NTRK3 NEIL1 LMAN1L USP50 TP53BP1 PML ARIH1 POLG OIP5 PAQR5 GABRB3 CHRNA3 RYR3 AEN GPR176 ACSBG1 EMC7 TERB2 HOMER2 SEMA4B RTF1 CTDSPL2 SNAP23 ALDH1A2 RBPMS2 TLNRD1 TYRO3 ZWILCH SPG11 CLN6 ONECUT1 TMEM62 FBN1 TBC1D21 SLTM AKAP13 AQR CIB1 SLC28A2 MAP2K1 JMJD7-PLA2G4B CTSH MAP2K5 MYEF2 MEX3B UBE2Q2 MNS1 GABRA5 IL16 RASGRF1 TARS3 CALML4 CDAN1 SNRPN ACTC1 ADAMTS17 PCLAF FAN1 DUT CD276 WDR73 UBL7 NPAP1 PTPN9 ALDH1A3 GCNT3 NUTM1 RGMA LYSMD4 BMF IDH3A TICRR CCDC33 TUBGCP4 CHD2 PDIA3 NIPA2 SMAD6 CYP1A2 FBXO22 CHRNB4 SLC12A1 OR4N4 TRPM1 WDR76 DNAJA4 SERF2 CA12 THAP10 RPP25 ARPP19 RAD51 RPAP1 INO80 HCN4 HDDC3 OR4M2B ANP32A LIPC TTC23 ZNF106 GREM1 HACD3 APH1B FSIP1 ELL3 TRIP4 CLPX GOLGA8A DPH6 PPIP5K1 CGNL1 CCDC32 TLN2 SV2B COXFA4L3 DIS3L TMOD2 TRIM69 CSK MESP1 AQP9 PKM NDN TRPM7 DET1 IGF1R THBS1 BCL2A1 TGM5 IQGAP1 GCOM1 ETFA UNC45A GLCE NDUFAF1 ISL2 NPTN GRAMD2A MEGF11 KLF13 ANPEP LPCAT4 FES PARP16 IGDCC3 ZNF592 ARID3B RCN2 ARRDC4 HIGD2B AFG2B BTBD1 SPPL2A GATM OR4F6 ZSCAN2 SLC24A5 RAMAC VPS39 DENND4A DMXL2 TEX9 CEMIP SHF SAXO2 SLC12A6 ATP8B4 THSD4 HDGFL3 MYO9A VPS33B DUOXA1 MFAP1 BCL2L10 INTS14 TMEM266 KNL1 ASB7 BAHD1 MEIS2 CHRM5 SEC11A ZNF280D MORF4L1 PDCD7 ZNF770 MCTP2 SCAPER LRRC49 NEDD4 OCA2 SEMA7A LTK EPB42 LCTL SIN3A NSMCE3 MFGE8 DUOX2 CORO2B TM6SF1 LDHAL6B MAN2C1 ARHGAP11A STOML1 BNIP2 ZNF774 PLA2G4E MYO5A USP3 DAPK2 CCNB2 SQOR CHP1 RLBP1 PLIN1 SENP8 MPI MYO1E PPP1R14D BLM FBXL22 CCNDBP1 OAZ2 KATNBL1 CSNK1G1 LCMT2 DLL4 ITPKA GJD2 RASL12 SNRPA1 RCCD1 SELENOS CAPN3 TMED3 PSTPIP1 CILP ZNF710 GABRG3 NEO1 PYGO1 PDE8A ST8SIA2 MTHFS IGDCC4 TM2D3 WDR93 SCG5 CATSPER2 SORD SPINT1 MKRN3 TMEM87A ISLR CHST14 HERC2 SRP14 TPM1 LRRC28 TJP1 CYP19A1 GDPGP1 DNAJC17 PIAS1 CSPG4 HDC FGF7 RAB11A PPCDC
